Source: Rummagene, which extracts columns of genes from supplementary tables. Genes are given as human symbols even where the study used another organism, and not in the table's order.

Genes (24): SLC30A4, SLC39A2, SLC30A6, SLC30A9, SLC30A7, SLC39A4, SLC39A10, SLC30A5, SLC39A8, SLC30A8, SLC30A10, SLC39A6, SLC39A9, SLC30A3, SLC30A2, SLC39A3, SLC39A11, SLC39A5, SLC39A14, SLC39A1, SLC39A12, SLC39A7, SLC39A13, SLC30A1
Column: 41598_2022_8439_MOESM2_ESM.xlsx-Table_S5-Unnamed_1; 41598_2022_8439_MOESM2_ESM.xlsx-Table_S6-Unnamed_1; 41598_2022_8439_MOESM2_ESM.xlsx-Table_S7-Unnamed_1; 41598_2022_8439_MOESM2_ESM.xlsx-Table_S8-Unnamed_1; 41598_2022_8439_MOESM2_ESM.xlsx-Table_S9-Unnamed_2; and 2 more
Caption: America (AMR), denoted as the 1000GP dataset (for details, see “Methods” section, Supplementary Table **S1**)  Supplementary Tables

Genes (19): SLC30A7, SLC39A14, SLC39A6, SLC39A12, SLC39A10, SLC39A4, SLC30A2, SLC30A8, SLC39A9, SLC30A4, SLC39A13, SLC39A2, SLC30A3, SLC39A3, SLC30A9, SLC39A8, SLC39A11, SLC30A10, SLC30A5
Column: 41598_2022_8439_MOESM2_ESM.xlsx-Table_S12-Unnamed_8
Caption: America (AMR), denoted as the 1000GP dataset (for details, see “Methods” section, Supplementary Table **S1**)  Supplementary Tables

Genes (7): SLC30A3, SLC39A10, SLC30A9, SLC39A8, SLC30A10, SLC39A14, SLC39A11
Column: 41598_2022_8439_MOESM2_ESM.xlsx-Table_S13-Unnamed_8
Caption: America (AMR), denoted as the 1000GP dataset (for details, see “Methods” section, Supplementary Table **S1**)  Supplementary Tables

Genes (7): SLC39A7, SLC39A11, SLC30A4, SLC30A3, SLC30A8, SLC39A12, SLC39A9
Column: 41598_2022_8439_MOESM2_ESM.xlsx-Table_S14-Unnamed_13
Caption: America (AMR), denoted as the 1000GP dataset (for details, see “Methods” section, Supplementary Table **S1**)  Supplementary Tables

Paper: PMC8918337
